Paper: PMC10643363 (part 5 of 13)
Source: Rummagene, which extracts columns of genes from supplementary tables. Genes are given as human symbols even where the study used another organism, and not in the table's order.

Column: 41467_2023_43123_MOESM4_ESM.xlsx-Supplementary_Data_4-Supplementary_Data_4_The_full_list_of_imageable_markers_highly_expressed_in_brain_development_time_window; 41467_2023_43123_MOESM4_ESM.xlsx-Supplementary_Data_4-Unnamed_1
Caption: abstracts, as well as the NIH Molecular Imaging and Contrast Agent Database (MICAD) comprising 453**1**  Supplementary Data 1-37
Genes (342): AAK1, ABCB1, ABCC12, ABCC4, ABCC5, ABCC8, ABCC9, ABCG2, ABL1, ACE, ADORA2B, ADRA1B, ADRA1D, ADRA2A, AGER, AGT, ALAD, ALDH1A1, AOC3, APLNR, AQP4, ATP1A1, ATP1B1, AVP, AVPR1A, BCHE, BCL2, BIRC5, BRD3, BRS3, BSG, CA2, CACNA1D, CACNB2, CASP1, CASP10, CASP2, CASP4, CASP6, CD14, CD22, CD36, CD38, CD4, CD40, CD44, CD52, CD74, CDH1, CEACAM19, CHRNA2, CHRNA5, CHRNB4, CIP2A, CLEC14A, CRH, CRHR2, CSPG4, CXCL8, CXCR4, DARS2, DLL4, DPP4, DRD5, EDNRA, EDNRB, EGFR, EMCN, ENG, ENPP2, EPCAM, EPHB4, EPHX1, EPHX4, EPRS1, ERBB2, ERBB3, EZH2, F2R, F3, FA2H, FAS, FASN, FGF1, FGF2, FGFBP3, FGFR1, FLT1, FLT4, FN1, FOLH1, FTH1, GABRA1, GABRA3, GABRA4, GABRB2, GABRD, GABRG1, GABRG2, GABRQ, GGT5, GLUL, GNRH1, GPC3, GPR139, GRIN1, GRIN2A, GRIN2C, GRIN2D, GRM2, GRM5, GRM7, GSAP, GSTA1, GSTA4, GSTM5, GSTO1, GSTT2B, H2AX, HCRTR1, HCRTR2, HDAC1, HDAC2, HIF1A, HK2, HLA-DRA, HLA-DRB5, HMGCR, HNRNPA2B1, HRH2, HRH3, HSD11B1, HSPA12A, HSPA12B, HSPA1A, HSPA1B, HSPA2, HSPA4L, HSPA6, HTR1A, HTR1B, HTR1E, HTR2A, HTR2C, HTR3B, HTR5A, HTR7, ICAM1, IDH1, IFNGR1, IGF1R, IL1R1, ILF3, ITGA1, ITGA11, ITGA2, ITGA5, ITGA6, ITGA7, ITGAX, ITGB1, ITGB4, ITGB8, ITPR1, ITPR3, KCNA3, KDR, KRT17, KRT19, KRT31, KRT34, KRT5, L1CAM, LDLR, LGALS3, LPL, LRP2, LTBR, MAOB, MAP2K1, MBP, MCHR1, MET, MGST1, MMP11, MMP14, MMP15, MMP16, MMP2, MMP24, MMP25, MMP28, MRC2, MUC3A, MUC6, MYH11, MYH14, MYH3, MYH7B, MYO15B, MYO16, MYO1B, MYO1D, MYO3A, MYO5B, NARS2, NCAM1, NDUFA13, NDUFA2, NDUFB1, NDUFB2, NDUFB5, NDUFB6, NDUFB8, NDUFB9, NGFR, NOS3, NPR3, NPY1R, NPY2R, NPY5R, NR3C2, NRP2, NT5E, NTSR1, NTSR2, OGFRL1, OLR1, OPRK1, OXTR, P2RX6, P2RX7, P2RY14, PARP1, PARP10, PARP11, PARP12, PARP14, PARP4, PARP9, PCNA, PCSK6, PDE10A, PDE4A, PDE4D, PDE7A, PDGFRA, PDGFRB, PECAM1, PGF, PIK3CA, PIM1, PKN2, PKN3, PLA2G4A, PLAT, PLK1, PRKAR2B, PRKCD, PRKCG, PRKCH, PRKCQ, PRKD1, PRKD2, PRKDC, PROM1, PRR5, PTDSS1, PTGDR2, PTGDS, PTGS1, PTGS2, PTK7, RAMP1, RRM2, RXRG, RYR1, S1PR1, SCARB1, SCN5A, SDC1, SIRT1, SLC15A2, SLC16A1, SLC16A3, SLC16A4, SLC16A6, SLC16A9, SLC18A3, SLC1A5, SLC22A6, SLC2A1, SLC2A5, SLC44A5, SLC5A3, SLC6A11, SLC6A12, SLC7A10, SLC7A5, SLC7A6, SLCO1A2, SLCO1C1, SLCO2A1, SLCO2B1, SLCO4A1, SLCO5A1, SRD5A1, SSTR2, SSTR3, STS, SULT1E1, TCN2, TF, TGFB1, TGFB2, TIE1, TK1, TMEM97, TNC, TNFRSF10B, TNFRSF10D, TNFRSF12A, TNFRSF14, TNFRSF19, TNFRSF1A, TNFRSF1B, TNKS, TNXB, TOP1, TOP2A, TOP2B, TRH, TSPO, TTR, TUBB3, TYMS, VCAM1, VEGFA, VEGFC, VIPR1, YBX1, ZC3HAV1

Column: 41467_2023_43123_MOESM4_ESM.xlsx-Supplementary_Data_5-Supplementary_Data_5_The_full_list_of_Imageable_markers_highly_expressed_in_each_fetal_brain_region; 41467_2023_43123_MOESM4_ESM.xlsx-Supplementary_Data_5-Unnamed_1
Caption: abstracts, as well as the NIH Molecular Imaging and Contrast Agent Database (MICAD) comprising 453**1**  Supplementary Data 1-37
Genes (220): ACHE, ADRA1A, ADRA1B, ADRA1D, ADRA2C, ADRB1, AGT, AGTR1, ALK, ANTXR1, AQP4, ATP1A2, BCHE, BIRC5, BRS3, CACNA2D2, CASP7, CD36, CD38, CD44, CD74, CEACAM21, CHRM2, CHRM4, CHRM5, CHRNA2, CHRNA3, CHRNA4, CHRNE, CLDN4, CPNE4, CRH, CRHR2, CTSC, CXCR4, CYSLTR2, DHDH, DRD1, DRD2, DRD3, DRD4, DRD5, EDNRB, EGFR, ENPP2, EPCAM, EPHB4, EPHX1, EPHX2, ERBB2, FGF1, FGF2, FGFR1, FGFR2, FGFR3, FIBCD1, FLT4, FPR1, GABRA1, GABRA6, GABRB2, GABRD, GABRG1, GCK, GFAP, GHR, GNRH1, GPC3, GRIA4, GRIK1, GRIN2C, GRIN2D, GRIN3A, GRM4, GRM8, GSTM5, H2AX, HK2, HLA-DRA, HLA-DRB1, HRH1, HRH3, HSPA2, HTR1E, HTR6, IL13RA2, ITGA2, ITGA4, ITGA6, ITGA7, ITGB4, ITGB5, ITGB8, ITPR1, ITPR3, KISS1R, KL, KRT1, KRT18, LGALS1, LGALS3, LRP2, LTB4R, MAOA, MAOB, MBP, MC4R, MCHR1, MET, MGST1, MGST2, MME, MMP14, MPO, MRC2, MUC3A, MYH14, MYH7, MYO10, MYO1B, MYO3A, MYO5B, MYO7A, NECAB2, NELL1, NGFR, NMBR, NOS1, NPFFR1, NPFFR2, NPY, NR3C1, NR3C2, NRP1, NRP2, NT5E, NTRK1, NTSR2, OGFRL1, OLR1, OPRK1, OPRL1, OPRM1, OXTR, P2RX5, P2RY1, PARP14, PARP4, PARP9, PCNA, PCSK6, PDE10A, PDE4B, PDE5A, PGF, PGP, PKN3, PLA2G4A, PLAT, PLK1, PNOC, PPARA, PRKCD, PRKCG, PRKCH, PRKCQ, PRKD1, PRLR, PRNP, PRR5, PRR5L, PTAFR, PTCH1, PTGER3, PTGER4, PTGS2, RAMP1, RARA, RRM2, RXRA, RXRG, RYR1, S1PR1, SCN5A, SDC1, SLC15A2, SLC16A12, SLC16A4, SLC16A6, SLC18A3, SLC1A5, SLC29A3, SLC5A7, SLC6A1, SLC6A11, SLC6A9, SLC7A10, SLCO1A2, SNCA, SPON2, STS, TACR1, TACR2, TF, TGFA, TK1, TNC, TNFRSF10D, TNFRSF11B, TNFRSF17, TNFRSF19, TNFRSF1A, TOP2A, TRH, TSHR, TTR, TYMP, TYMS, VCAM1, VEGFB

Column: 41467_2023_43123_MOESM4_ESM.xlsx-Supplementary_Data_6-Supplementary_Data_6_The_full_list_of_Imageable_markers_highly_expressed_in_each_postnatal_brain_region; 41467_2023_43123_MOESM4_ESM.xlsx-Supplementary_Data_6-Unnamed_1
Caption: abstracts, as well as the NIH Molecular Imaging and Contrast Agent Database (MICAD) comprising 453**1**  Supplementary Data 1-37
Genes (177): ABCC10, ABCC8, ACE, ACHE, ADRA1A, ADRA1D, ADRA2C, AGER, AGTR1, AGTR2, ALDH1A1, APLNR, ASGR1, ATP1A1, ATP7B, AVPR2, BCHE, CA4, CA9, CACNA1A, CACNA2D2, CACNG8, CASP2, CD14, CD22, CD36, CD38, CD40, CD44, CHRM2, CHRM4, CHRNA1, CHRNA2, CHRNA3, CHRNA4, CHRNA6, CHRNB2, CHRNB3, CNR1, CPNE4, CRH, CRHR1, CRHR2, CTSC, CYP19A1, DDC, DRD1, DRD2, DRD3, EDNRB, ENPP2, EPCAM, EPHX2, ERBB3, EZH2, FGFR1, FIBCD1, FLT4, FOLR1, GABRA6, GABRD, GABRE, GABRQ, GCK, GFAP, GLP1R, GNRH1, GRIK2, GRIN2C, GRIN2D, GRM1, GRM4, GSTM2, HRH3, HSPA1A, HSPA6, HTR1B, HTR1D, HTR2C, HTR3A, HTR4, HTR6, HTR7, IL13RA2, ITGA11, ITGA2B, ITGA4, ITGA5, ITGA8, ITGB4, ITPR1, KIT, KL, KRT18, KRT19, KRT31, L1CAM, LGALS1, LPL, LTB4R, MC1R, MC4R, MCAM, MET, MME, MMP14, MMP15, MMP24, MRC2, MTNR1A, MUC6, MYH15, MYH7, MYO1B, MYO5C, NECAB2, NGFR, NOS1, NPFFR1, NPY2R, NRP1, NRP2, NTRK1, NTSR2, OPRK1, OPRM1, OXTR, P2RX2, P2RX4, P2RY1, PARP16, PDE10A, PIM1, PKN3, PLAUR, PRKCH, PRLR, PTCH1, PTGFR, PTGS1, RXRG, RYR3, SDC1, SLC16A10, SLC16A12, SLC16A8, SLC16A9, SLC18A3, SLC22A5, SLC22A6, SLC22A8, SLC29A2, SLC36A1, SLC47A1, SLC5A5, SLC5A7, SLC6A11, SLC6A9, SPON2, SSTR2, SSTR3, STS, TACR1, TELO2, TK1, TNC, TNFRSF11A, TNFRSF17, TNFRSF18, TNFRSF25, TNXB, TTR, TUBB3, TYMP, TYMS, VCAM1, VIPR2

Column: 41467_2023_43123_MOESM4_ESM.xlsx-Supplementary_Data_11-Supplementary_Data_11_The_full_list_of_un-imageable_markers_highly_expressed_in_each_fetal_brain_region
Caption: abstracts, as well as the NIH Molecular Imaging and Contrast Agent Database (MICAD) comprising 453**1**  Supplementary Data 1-37
Genes (2241): A4GALT, AAGAB, AARD, AASS, ABAT, ABCA7, ABCA8, ABCG4, ABHD3, ABHD4, ABLIM1, ABLIM3, ABTB2, ABTB3, ACADL, ACAP1, ACBD7, ACOT4, ACOT7, ACSF2, ACSL3, ACSS1, ACTC1, ACTRT3, ADA2, ADAM12, ADAMTS1, ADAMTS12, ADAMTS15, ADAMTS16, ADAMTS17, ADAMTS2, ADAMTS3, ADAMTS5, ADAMTS6, ADAMTS7, ADAP1, ADAP2, ADARB1, ADARB2, ADCY5, ADCYAP1, ADGRA1, ADGRD1, ADGRG1, ADGRL2, ADGRV1, ADHFE1, ADM2, ADPRHL1, ADSS1, AFF1, AGBL4, AGPAT2, AGTRAP, AHI1, AHNAK, AIF1L, AIFM3, AJAP1, AJUBA, AK4, AK5, AK7, AK8, AKAP12, AKAP14, AKAP5, AKNA, ALDH1A3, ALDH4A1, ALDOC, ALKAL2, ALOXE3, ALPK3, ALPL, AMH, AMMECR1, AMZ1, ANGPT1, ANGPT2, ANGPTL2, ANK1, ANKFN1, ANKRD29, ANKRD33B, ANKRD34C, ANKRD53, ANKRD55, ANKRD6, ANKRD63, ANKRD65, ANKRD9, ANKS1A, ANLN, ANO1, ANO2, ANO5, ANO6, ANOS1, ANP32E, ANXA1, ANXA11, ANXA2, ANXA3, ANXA5, AOAH, AP1M2, APCDD1, APOC1, APOD, APOE, APOL2, APOL4, AQP1, ARHGAP11B, ARHGAP18, ARHGAP19, ARHGAP26, ARHGAP29, ARHGAP31, ARHGAP36, ARHGAP42, ARHGDIG, ARHGEF16, ARHGEF26, ARHGEF28, ARHGEF33, ARHGEF37, ARHGEF6, ARID5A, ARID5B, ARMC3, ARPP21, ARRDC2, ARSD, ARSF, ARSL, ARX, ASAP3, ASB2, ASCL1, ASCL2, ASF1B, ASIC2, ASIC4, ASL, ASPDH, ASPM, ASS1, ATAD2, ATF3, ATOH1, ATOH7, ATOH8, ATP10B, ATP13A4, ATP6V0B, ATP6V1E2, AURKA, AURKB, AVPI1, AXL, AZIN2, B2M, B3GAT2, B3GLCT, B3GNT7, B3GNT9, BAG3, BAIAP3, BAMBI, BARHL1, BARHL2, BBOX1, BBX, BCAM, BCAN, BCAR3, BCAS1, BCL2L10, BCL2L11, BCL2L12, BDH2, BDNF, BEND7, BEST3, BEST4, BHLHE22, BHLHE23, BHLHE41, BIK, BLM, BMAL1, BMAL2, BMF, BMP1, BMP2, BMP6, BMP7, BMPER, BMPR1B, BOC, BOK, BORA, BRCA1, BRCA2, BRINP1, BRIP1, BST2, BTBD17, BTBD3, BTBD8, BTG1, BTG3, BTN2A2, BTN3A2, BUB1, BUB1B, C1QB, C1QC, C1QL2, C1QTNF2, C1QTNF3, C1R, C20orf204, C2CD2, C2CD4C, CA10, CA11, CA12, CA14, CA3, CA8, CABP1, CABP7, CACHD1, CACNA1G, CACNA2D3, CACNG2, CACNG4, CACNG5, CADPS2, CALB1, CALB2, CALCB, CALHM6, CALML3, CALY, CAMK2A, CAMK2D, CAMK2N2, CAMKMT, CAPG, CAPS, CARMIL3, CARTPT, CASKIN1, CASQ1, CBFA2T3, CBLN1, CBLN4, CBX2, CBX6, CCDC102A, CCDC102B, CCDC148, CCDC160, CCDC170, CCDC40, CCDC74A, CCDC74B, CCDC8, CCDC80, CCDC81, CCDC88C, CCK, CCL3L3, CCN2, CCNA2, CCNB1, CCNB2, CCND1, CCNE1, CCNE2, CCNI2, CCNJL, CD101, CD247, CD55, CD82, CD83, CD9, CDC14A, CDC20, CDC20B, CDC25B, CDC25C, CDC42EP1, CDC45, CDC6, CDCA2, CDCA3, CDCA5, CDCA7, CDCA7L, CDCA8, CDH15, CDH20, CDH23, CDH8, CDH9, CDHR1, CDK1, CDK2, CDK5R2, CDK6, CDKN1A, CDKN1C, CDKN2C, CDKN2D, CDKN3, CDO1, CDR2, CDS1, CDT1, CELF4, CELSR1, CENPA, CENPE, CENPF, CENPI, CENPK, CENPM, CENPN, CENPO, CENPQ, CENPU, CENPW, CEP112, CEP170B, CEP55, CERKL, CFAP144, CFAP184, CFAP210, CFAP221, CFAP251, CFAP43, CFAP44, CFAP45, CFAP52, CFAP53, CFHR1, CGRRF1, CHAC1, CHADL, CHAT, CHD7, CHDH, CHEK1, CHEK2, CHGB, CHODL, CHST1, CHST2, CHST3, CHST6, CHST7, CHST9, CIB1, CIB2, CIBAR2, CIMAP1B, CIMAP3, CIMIP2B, CIT, CITED2, CITED4, CKAP2, CKAP2L, CKS1B, CKS2, CLCF1, CLCN5, CLDN10, CLDN3, CLEC2L, CLGN, CLIC1, CLSPN, CLU, CLUL1, CLXN, CLYBL, CMKLR2, CMPK2, CMTM5, CMTM7, CNGA3, CNGB1, CNIH3, CNN2, CNNM1, CNPY1, CNTN4, CNTN5, CNTN6, CNTNAP1, CNTNAP2, CNTNAP4, CNTNAP5, COL11A1, COL18A1, COL21A1, COL22A1, COL23A1, COL24A1, COL25A1, COL26A1, COL27A1, COL28A1, COL2A1, COL4A2, COL4A5, COL4A6, COL5A1, COL5A2, COL6A2, COL8A2, COL9A1, COL9A3, COLEC11, COLQ, COPRS, CORT, CP, CPLANE2, CPLX2, CPLX4, CPNE7, CPNE9, CPQ, CPXM1, CPXM2, CRABP1, CRABP2, CRACDL, CRACR2B, CRB1, CRB2, CRB3, CREB3L2, CREB5, CREG1, CREG2, CREM, CRHBP, CRISPLD1, CRISPLD2, CRLF1, CRTAC1, CRYAB, CRYBG3, CRYZ, CSDC2, CSF1, CSPG5, CSRNP1, CSRP1, CST3, CTDSP1, CTF1, CTNNA3, CTNNAL1, CTNNB1, CTSH, CTXN3, CTXND1, CX3CL1, CXCL14, CXXC5, CYB561, CYB5R2, CYBRD1, CYGB, CYP26B1, CYP26C1, CYP27A1, CYP2S1, CYP39A1, CYP46A1, CYSTM1, CYYR1, DAAM2, DACH1, DACH2, DACT2, DAW1, DBI, DBX1, DBX2, DCBLD1, DCDC1, DCDC2, DCHS2, DCLK3, DCT, DCUN1D2, DCXR, DDAH1, DDN, DDX60, DEFA5, DENND1B, DENND1C, DENND2B, DEPDC1, DEPDC1B, DGAT2, DGCR6, DGKB, DGKG, DGKH, DGKK, DHFR, DHRS3, DIAPH3, DIO3, DIPK1C, DISC1, DKK2, DKK3, DKKL1, DLGAP3, DLGAP5, DLL1, DLX1, DLX2, DLX5, DLX6, DMBX1, DMKN, DMRT3, DMRTA2, DNAAF1, DNAH14, DNAH6, DNAH9, DNAI1, DNAI4, DNAI7, DNAJC12, DNAJC27, DNASE2, DNER, DNMBP, DOCK1, DOCK10, DOCK11, DPCD, DPEP1, DPF3, DPP7, DRC1, DRC10, DRC11, DRC5, DRP2, DSN1, DTHD1, DTL, DTNA, DTNBP1, DUSP10, DUSP15, DUSP5, DUSP6, DYDC2, DYNLRB2, DYNLT3, DYNLT5, E2F1, E2F2, E2F7, E2F8, EAF2, EBF1, EBF2, EBF3, ECE2, ECEL1, ECHDC2, ECM2, ECT2, EEPD1, EFCAB11, EFCC1, EFEMP1, EFHB, EFHC2, EFHD1, EFHD2, EFNA4, EGFL6, EGR3, EHD4, ELK3, ELN, EME1, EMILIN3, EML6, EMP1, EMP2, EMP3, EMX2, EN1, EN2, ENHO, ENKUR, ENOX2, ENPP5, ENTPD2, ENTPD3, ENTREP1, EPB41L4B, EPDR1, EPHA1, EPHA4, EPHA8, EPHB2, EPHB3, EPS8L1, EPS8L2, ERBB4, ERC2, ERCC6L, ERICH2, ERICH5, ERMP1, ERVMER34-1, ESCO2, ESPL1, ESPN, ESRRB, ESRRG, ETFB, ETNK2, ETNPPL, ETS2, ETV4, EVA1C, EXO1, EXOC3L1, EXPH5, EYA2, F2RL1, FABP5, FAH, FAM107A, FAM111A, FAM111B, FAM114A1, FAM117A, FAM131C, FAM133A, FAM162B, FAM163A, FAM167A, FAM181A, FAM216B, FAM222A, FAM43B, FAM81B, FAM89A, FANCD2, FANCI, FAT1, FAT2, FBLN5, FBLN7, FBXL7, FBXO15, FBXO2, FBXO27, FBXO36, FBXO5, FCGBP, FCGR3A, FCHSD1, FEZF1, FGF3, FGF5, FGFR4, FGFRL1, FGGY, FGL2, FHIT, FHL5, FHOD1, FIBIN, FIGN, FILIP1, FKBP10, FKBP14, FLNB, FLNC, FLRT3, FNDC1, FNDC5, FNDC9, FOSL2, FOXB1, FOXJ1, FOXM1, FOXO1, FOXP1, FOXP2, FOXP4, FRAS1, FREM1, FREM2, FREM3, FRMPD1, FRMPD3, FRZB, FST, FSTL4, FUT1, FXYD7, FZD1, FZD10, FZD2, FZD5, FZD6, FZD7, FZD8, FZD9, G6PC3, GAB1, GAD1, GAD2, GADD45G, GAL, GAL3ST1, GALM, GALNT12, GALNT14, GALNT15, GALNT17, GALNT18, GALNT7, GALNT9, GALNTL6, GALP, GALR1, GAP43, GARIN5A, GAS2L3, GASK1A, GASK1B, GATA3, GBX2, GCH1, GCNT1, GCNT2, GDF10, GDPD2, GEM, GFPT2, GFRA1, GGTA1, GHRH, GINS1, GINS2, GINS3, GINS4, GJA1, GJD2, GLB1L, GLB1L3, GLDC, GLI1, GLI2, GLI3, GLIPR2, GLRA3, GLT1D1, GLYCTK, GM2A, GMNN, GMPR, GNA14, GNG12, GNG3, GNG7, GNG8, GOLIM4, GOLT1A, GOT1, GPC4, GPC5, GPD1, GPR137C, GPR143, GPR149, GPR153, GPR158, GPR17, GPR179, GPR26, GPR3, GPR37L1, GPR39, GPR50, GPR6, GPR61, GPR68, GPR83, GPR88, GPRIN2, GPX3, GPX8, GRAMD1C, GRAMD2B, GREB1, GREB1L, GRID2, GRIK4, GRN, GRTP1, GSE1, GSG1L, GSN, GSX1, GSX2, GTSE1, GUCA1A, GUCY1A1, GUCY1B1, GULP1, GXYLT2, GYG1, GYG2, H1-2, H1-4, H2AC20, H2AJ, H2BC12, H2BC14, H2BC9, H3C2, H3C4, H4C9, HACD1, HAP1, HAPLN1, HAPLN3, HAS1, HAS2, HASPIN, HAT1, HBG2, HBQ1, HCN2, HCRT, HDC, HEATR5A, HEG1, HELLS, HEPH, HERC6, HES1, HES5, HEY2, HGF, HHAT, HHIP, HJURP, HLA-B, HLA-C, HLA-DPB1, HLA-E, HMG20B, HMGB2, HMGCS1, HMGN2, HMMR, HMOX1, HNMT, HOMER2, HOPX, HPCA, HPCAL1, HPCAL4, HPGD, HRC, HRK, HS3ST3B1, HS6ST2, HS6ST3, HSD11B2, HSD17B14, HSD17B6, HSD3B7, HSF2BP, HSPB1, HSPB6, HSPB8, HSPG2, HTRA1, HUNK, HYAL3, ID1, ID3, ID4, IER3, IFFO2, IFI27, IFI27L1, IFI27L2, IFI44, IFI44L, IFI6, IFIT1, IFIT2, IFIT3, IFITM10, IGF1, IGFBP3, IGFBP6, IGSF1, IGSF11, IGSF21, IGSF5, IGSF9B, IKZF1, IL13RA1, IL17RA, IL17RB, IL17RC, IL20RA, IL33, IL34, IL5RA, ILDR2, IMPA2, INHA, INHBB, INKA2, INPP4B, INPP5A, INPPL1, INSM1, INSM2, INSYN2B, IQGAP2, IQGAP3, IRAG1, IRAK2, IRAK3, IRF2, IRF5, IRF6, IRX1, IRX2, IRX3, IRX5, ISG15, ISL1, ISOC1, ITM2C, ITPKA, ITPKB, ITPRID2, ITPRIP, IZUMO4, JAG1, JAK3, JAM2, JAM3, JDP2, KANK1, KANK3, KAT2B, KCNA1, KCNA4, KCNA5, KCNC2, KCNC4, KCND1, KCND2, KCND3, KCNH1, KCNH4, KCNIP1, KCNIP3, KCNIP4, KCNJ10, KCNJ12, KCNJ16, KCNJ2, KCNJ5, KCNJ8, KCNK1, KCNK10, KCNK12, KCNK3, KCNMB2, KCNN3, KCNS2, KCNS3, KCNT1, KCTD16, KCTD4, KCTD8, KDELR3, KIAA1217, KIAA1958, KIF11, KIF12, KIF14, KIF15, KIF17, KIF18A, KIF18B, KIF20A, KIF23, KIF24, KIF26A, KIF2C, KIF4A, KIF9, KIFC1, KIFC2, KIRREL2, KITLG, KLF15, KLF5, KLHDC8A, KLHDC9, KLHL13, KLHL32, KLK10, KLK5, KNDC1, KNL1, KNTC1, KRTCAP3, KSR2, LAMB1, LAMB2, LAMB3, LAMC2, LAMP5, LANCL3, LAPTM4B, LATS2, LBX1, LCAT, LDHD, LDLRAP1, LEF1, LFNG, LGALS14, LGALS3BP, LGI2, LGI3, LGI4, LGR4, LGR6, LHFPL2, LHFPL6, LHX1, LHX5, LHX6, LHX8, LHX9, LIG4, LIMD1, LIMK2, LIMS2, LINGO2, LINGO3, LIPG, LITAF, LIX1, LKAAEAR1, LMCD1, LMO1, LMTK1, LMX1A, LOX, LOXL1, LOXL2, LPAR4, LPCAT1, LPCAT2, LPIN1, LRATD1, LRBA, LRFN5, LRIG1, LRIG3, LRP10, LRP1B, LRP4, LRR1, LRRC17, LRRC23, LRRC34, LRRC36, LRRC38, LRRC39, LRRC3B, LRRC46, LRRC56, LRRIQ1, LRRK1, LRRN1, LRRTM3, LSMEM2, LTBP1, LURAP1L, LUZP2, LXN, LY6H, LY86, LYN, LYNX1, LYPD1, LYPD6, LZTS3, MAB21L1, MAD2L1, MADCAM1, MAEL, MAGEL2, MAGI1, MAGT1, MAL2, MAMDC2, MAML2, MAN1A1, MAP1LC3A, MAP3K1, MAP3K19, MAP4K1, MAP7D3, MAPK13, MAPKAPK3, MARVELD2, MAS1, MAST4, MATN2, MATN3, MBOAT1, MCC, MCF2, MCF2L2, MCM10, MCM2, MCM3, MCM8, MDFI, MDFIC, MDH1B, MDK, ME1, MED12L, MEGF10, MEGF6, MEIS1, MEIS2, MELK, MEST, METAP1D, METRN, METTL21C, MFAP2, MFAP3L, MFAP4, MFGE8, MFNG, MGAT4A, MGAT4C, MGP, MICA, MID2, MIF, MIMS2, MINAR1, MIS18BP1, MKI67, MLC1, MLF1, MMD2, MND1, MNS1, MOB3B, MORC4, MORN5, MOV10, MOXD1, MPP7, MPPED2, MRAP2, MREG, MRLN, MRTFB, MS4A8, MSANTD1, MSI2, MSN, MSTN, MSX1, MSX2, MT1E, MT1M, MT2A, MT3, MTMR11, MTUS1, MXD3, MXRA5, MXRA8, MYADML2, MYBL1, MYBL2, MYBPC1, MYBPC2, MYL4, MYL9, MYLK, MYOF, MYOM1, MYORG, MYOZ3, N4BP2L1, N4BP3, NAALADL1, NACC2, NAGS, NALCN, NALF2, NANOS1, NAPB, NBL1, NCAPD2, NCAPH, NCOA1, NCOR2, NDC80, NDE1, NDNF, NDRG2, NDST3, NDST4, NEDD1, NEDD4, NEFL, NEGR1, NEIL3, NEK2, NEK7, NES, NEUROD1, NEUROD4, NEXN, NFATC4, NFE2L2, NFIX, NFKB2, NGB, NGEF, NHERF1, NHERF2, NHLH1, NHLH2, NID2, NINJ1, NIPAL2, NIPAL3, NKAIN4, NKD1, NKD2, NKX2-1, NKX2-2, NLRX1, NMB, NME5, NME9, NMU, NNAT, NOG, NOL3, NOTCH1, NOTCH2, NOTCH3, NPAS2, NPAS3, NPBWR1, NPL, NPPA, NPPB, NPPC, NPTX2, NPTXR, NQO1, NR2E1, NR2F1, NR2F2, NR4A3, NRARP, NRG1, NRGN, NRIP2, NRIP3, NRK, NRN1, NRXN3, NSUN7, NTF3, NTN1, NTN3, NTNG1, NTS, NUAK2, NUF2, NUP62CL, NUPR2, NUSAP1, NXPH1, NXPH2, NXPH4, NXT2, OAF, OAS3, OCA2, ODAD1, ODAD2, ODAD3, OGDHL, OIP5, OLFM1, OLIG1, OLIG2, OMG, ONECUT2, OR2L13, ORAI2, ORAI3, ORC1, OTOF, OTOL1, OTUB2, OTX2, P3H2, P4HA1, PABPC1L2A, PABPC1L2B, PABPC5, PACRG, PACSIN3, PAK6, PALLD, PALM2AKAP2, PALM3, PALS1, PAM, PAMR1, PAPPA2, PAQR6, PAQR8, PAQR9, PARD3, PARD3B, PARM1, PARPBP, PATJ, PAWR, PAX2, PAX3, PAX6, PBK, PBX3, PBXIP1, PCBD1, PCBP3, PCDH10, PCDH15, PCDH17, PCDHGC3, PCGF5, PCK2, PCLAF, PCOLCE2, PCP2, PCP4, PCP4L1, PCSK1, PCSK9, PDE11A, PDE1B, PDE1C, PDE3A, PDE7B, PDE8A, PDGFA, PDGFB, PDGFD, PDIA5, PDK3, PDLIM1, PDLIM3, PDLIM4, PDLIM5, PDPN, PDYN, PDZRN3, PDZRN4, PEG10, PENK, PERP, PF4, PGAP4, PGM2, PGM2L1, PGM5, PGRMC1, PHACTR2, PHF11, PHF19, PHGDH, PHKA1, PHKG1, PHLDA1, PHLDA3, PHYHD1, PI15, PI16, PIEZO2, PIF1, PIGP, PIGZ, PIH1D2, PIK3AP1, PIK3R3, PIMREG, PIP5K1B, PIP5KL1, PIPOX, PIR, PIRT, PITPNM1, PITPNM3, PIWIL2, PKIB, PKMYT1, PKP2, PLA2G7, PLAAT1, PLAAT3, PLAAT4, PLAAT5, PLAC9, PLCB2, PLCB3, PLCB4, PLCD3, PLCE1, PLCH1, PLCH2, PLCXD3, PLD5, PLEKHA1, PLEKHA2, PLEKHB1, PLEKHG1, PLEKHG3, PLEKHG4, PLEKHH3, PLIN3, PLK4, PLOD2, PLP1, PLPP2, PLPP3, PLPP4, PLS3, PLSCR4, PLTP, PLVAP, PLXDC1, PLXNB2, PLXND1, PMCH, PMEPA1, PMP2, PMP22, PNCK, PNMA5, PNMA8B, PNP, PNPLA2, POC1A, PODN, PODNL1, POFUT3, POGLUT3, POLE2, POMC, PON2, POPDC3, POSTN, POU2F2, POU3F4, POU4F2, PPARGC1A, PPBP, PPEF1, PPIC, PPL, PPM1H, PPM1J, PPP1R1A, PPP1R3B, PPP1R3D, PPP1R42, PPP2R2C, PPP4R4, PRAG1, PRC1, PRDM13, PRDM16, PRIMA1, PRKG1, PRL, PRMT6, PRMT8, PROB1, PROCA1, PROCR, PRODH, PROK2, PROX1, PRPH, PRR11, PRR18, PRR29, PRR35, PRRG1, PRRT3, PRSS3, PRSS35, PRSS36, PRTG, PRXL2B, PRXL2C, PSAT1, PSMB10, PSMB8, PSMG1, PSRC1, PTF1A, PTGES, PTGES3L, PTGR3, PTH1R, PTH2, PTN, PTPN14, PTPN20, PTPN3, PTPRM, PTPRT, PTTG1, PVALB, PXDC1, PYGL, PYROXD2, QKI, QPCT, QPRT, QRFPR, RAB20, RAB26, RAB27B, RAB31, RAB34, RAB3B, RAB3C, RAB6B, RAC3, RACGAP1, RAD51, RAD51AP1, RAD54L, RAP1GAP, RAPGEF4, RARB, RASAL1, RASD1, RASD2, RASGEF1A, RASGEF1B, RASGRP1, RASL10B, RASL11A, RASL11B, RASSF10, RASSF4, RASSF5, RASSF7, RASSF8, RASSF9, RAX, RBBP8, RBKS, RBL1, RBMS1, RBMS2, RBMS3, RBP1, RBP4, RBPMS2, RCAN2, RCAN3, RCN1, RDH10, RELL1, RELN, REM2, RENBP, RERG, RESP18, RET, RFTN1, RFTN2, RFX2, RFX4, RGMB, RGS14, RGS16, RGS19, RGS2, RGS3, RGS4, RGS8, RGS9, RHBDD2, RHBDF1, RHBDL1, RHEBL1, RHOC, RHOJ, RHPN2, RIBC1, RIC3, RILP, RIMS1, RIMS2, RIMS3, RIN1, RIN2, RINL, RIOX2, RIT2, RMI2, RNASEL, RND2, RNF128, RNF135, RNF152, RNF180, RNF220, RNF43, ROBO3, ROPN1L, ROR1, ROR2, RORA, RPGR, RPP25, RPS6KA1, RPS6KA4, RPS6KA5, RRAD, RRBP1, RSPH1, RSPH4A, RSPO2, RSPO3, RSPO4, RSRC1, RTKN, RTKN2, RTL9, RTP1, RTP5, RUBCNL, RYBP, S100A10, S100A13, S100A16, S100A6, S100B, SACK1D, SACK1G, SALL1, SALL3, SAMD12, SAMD5, SAPCD2, SASH1, SAXO4, SAXO6, SCARA3, SCG2, SCGN, SCML4, SCN1A, SCN1B, SCN2B, SCN4B, SCN7A, SCN9A, SCOC, SCPEP1, SCRG1, SCT, SCTR, SCUBE2, SDC2, SDC3, SDC4, SDCBP2, SDR16C5, SDSL, SECTM1, SELENBP1, SELENOP, SEMA3D, SEMA5A, SEMA5B, SEMA6A, SEMA7A, SERPINB6, SERPINB9, SERPINI2, SERTAD4, SETD9, SEZ6L, SFMBT2, SFRP1, SFRP2, SFRP4, SFXN5, SGCD, SGMS2, SGO1, SGO2, SH2D3A, SH2D4A, SH2D5, SH3D19, SH3RF1, SH3RF2, SHANK3, SHCBP1, SHD, SHH, SHISA4, SHISA6, SHISA8, SHMT1, SHOX2, SHROOM2, SIAE, SIDT1, SIRPA, SIX3, SIX5, SKA1, SKA3, SKAP2, SKOR1, SKOR2, SKP2, SLAIN1, SLC10A4, SLC12A4, SLC12A5, SLC12A7, SLC12A8, SLC13A5, SLC17A6, SLC17A7, SLC18B1, SLC1A3, SLC1A6, SLC22A15, SLC24A3, SLC25A10, SLC25A18, SLC25A37, SLC25A48, SLC26A11, SLC27A2, SLC2A10, SLC2A4RG, SLC2A6, SLC32A1, SLC35D3, SLC35F3, SLC35F4, SLC35G2, SLC38A8, SLC39A12, SLC47A2, SLC4A2, SLC4A4, SLC67A1, SLC6A5, SLC6A7, SLC7A3, SLC7A4, SLC7A7, SLC7A8, SLC9A7, SLC9A9, SLFN11, SLIT2, SLIT3, SLITRK2, SLITRK3, SLITRK6, SMAD3, SMC2, SMC4, SMCO4, SMIM10, SMIM17, SMIM43, SMIM45, SMO, SMOC1, SMOC2, SMPDL3B, SMTNL2, SMYD2, SNCAIP, SNCG, SNRPN, SNTB1, SNTG1, SNX10, SNX31, SNX33, SOCS1, SOCS2, SOD2, SORCS2, SOWAHA, SOX1, SOX13, SOX14, SOX2, SOX21, SOX3, SOX6, SOX8, SOX9, SP5, SP8, SP9, SPA17, SPAG5, SPAG6, SPAG8, SPARC, SPATA13, SPATA17, SPATA18, SPATA20, SPATA24, SPATA6, SPATS2L, SPC24, SPC25, SPECC1, SPEF1, SPEF2, SPHK1, SPINT1, SPNS2, SPOCK2, SPOCK3, SPON1, SPP1, SPRY1, SPTLC2, SPTSSB, SRPX, SSPN, SST, ST6GALNAC5, ST8SIA3, ST8SIA5, ST8SIA6, STAC, STAC2, STARD8, STAT4, STEAP2, STIL, STK17B, STK26, STK32A, STK32B, STK33, STK39, STN1, STOM, STOML3, STON1, STON2, STOX1, STPG1, STRIP2, STXBP5L, STYK1, SUCLG2, SULF2, SULT1C4, SUSD5, SV2C, SVIP, SYCE1L, SYK, SYN2, SYN3, SYNDIG1L, SYNE3, SYNE4, SYNGR3, SYNGR4, SYNJ2, SYNM, SYNPO2, SYNPR, SYT10, SYT12, SYT17, SYT2, SYT3, SYT7, SYT9, SYTL2, SYTL5, TAC1, TAC3, TACC3, TAF4B, TAFA4, TAGLN2, TAL1, TAMALIN, TANC1, TAP1, TBC1D9, TBL1X, TC2N, TCEA3, TCEAL7, TCERG1L, TCF15, TCF19, TCF7L1, TCF7L2, TCP10L, TDRD5, TDRD9, TEAD1, TEAD2, TEAD3, TEKT1, TENM1, TENM3, TENT5A, TENT5C, TES, TESC, TESMIN, TEX15, TEX9, TFAP2A, TFAP2B, TFAP2C, TFAP2D, TFDP2, TFPI, TFR2, TGFBI, TGFBR3, TGIF1, TGIF2, TH, THBD, THBS3, THEM4, THEM5, THSD1, THSD4, THSD7B, TIAM1, TICRR, TIMELESS, TIMP1, TIMP3, TIMP4, TINCR, TIPE3, TJP2, TKTL1, TLE2, TLL1, TLL2, TLX3, TMBIM1, TMC6, TMEFF2, TMEM100, TMEM117, TMEM123, TMEM125, TMEM130, TMEM132C, TMEM132D, TMEM132E, TMEM151A, TMEM163, TMEM164, TMEM170A, TMEM215, TMEM221, TMEM229A, TMEM231, TMEM232, TMEM243, TMEM255B, TMEM38A, TMEM47, TMEM51, TMEM52, TMEM91, TMPRSS13, TMPRSS5, TMT1A, TMTC2, TMX4, TNFSF9, TNK1, TNNT1, TNS3, TOM1L1, TONSL, TOX2, TP53, TP53AIP1, TP53I13, TP53I3, TPBG, TPBGL, TPCN1, TPD52, TPD52L1, TPM2, TPMT, TPP1, TPPP3, TPRG1L, TPX2, TRADD, TRAF3IP2, TRAM2, TREM2, TRIB2, TRIM14, TRIM17, TRIM25, TRIM5, TRIM59, TRIP10, TRIP6, TRNP1, TROAP, TRPC3, TRPC4, TRPC6, TRPM2, TRPM8, TRPS1, TRPV2, TSC22D4, TSHZ1, TSHZ2, TSPAN11, TSPAN12, TSPAN15, TSPAN17, TSPAN33, TSPAN4, TSPAN9, TST, TTC12, TTC38, TTC39A, TTC8, TTK, TTYH1, TTYH2, TUBA4A, TUBA4B, TUBB4B, TUBB6, TULP3, TUNAR, UBASH3B, UBE2C, UBE2E2, UBE2F, UBTD1, UBXN10, UCN3, UCP2, UGT8, UHRF1, UNC13A, UNC13C, UNC5B, UNC5C, UNC93B1, UNCX, UPP1, UROS, USH1C, USP18, VAMP1, VAMP5, VAMP8, VANGL1, VASN, VAT1, VAT1L, VAV3, VAX1, VEPH1, VGF, VIM, VIT, VSIG2, VSNL1, VSTM2A, VSTM2L, VSTM4, VSTM5, VWA3A, VWA5A, VWA5B2, VWC2, VWC2L, WDR41, WDR49, WDR62, WEE1, WFDC1, WFDC2, WHRN, WIF1, WLS, WNT10B, WNT11, WNT16, WNT2, WNT2B, WNT3, WNT4, WNT5A, WNT7A, WNT7B, WNT8B, WSCD1, WSCD2, WWC2, XK, XRCC2, XRCC4, XRRA1, XYLT2, YAP1, YBX2, ZBBX, ZBTB16, ZBTB20, ZBTB7C, ZC2HC1C, ZCCHC12, ZCCHC24, ZDHHC1, ZDHHC12, ZDHHC22, ZDHHC23, ZFAND4, ZFHX2, ZFHX3, ZFHX4, ZFP36L1, ZFP36L2, ZFP42, ZGRF1, ZHX2, ZIC1, ZIC2, ZIC3, ZIC4, ZIC5, ZMAT4, ZMYND10, ZNF215, ZNF367, ZNF385C, ZNF423, ZNF467, ZNF474, ZNF488, ZNF503, ZNF521, ZNF536, ZNF618, ZWINT
